Source: Rummagene, which extracts columns of genes from supplementary tables. Genes are given as human symbols even where the study used another organism, and not in the table's order.

Genes (170): TKT, NDST3, ASIC1, TUBB3, CDH16, ZNF823, PLPP5, SPATA2L, NSUN6, MYT1L, RPEL1, NAB2, REEP2, KDM4A, LRRC43, TRMT61A, POLG, C12orf43, CERS5, PPP1R16B, FANCI, RAB32, PHF13, PCDHA11, FUT9, CDC25C, ZNF664-RFLNA, SPECC1, OPRD1, UBE2D3, PTN, HYAL2, DPYD, ASPG, WSCD2, TSPAN16, MSANTD2, TEKT2, DRD2, RGS6, ATF4, TRIM8, PTPRF, PRKD3, CUL3, DNAJC19, NLGN4X, ZNF835, PEX10, CDH13, PBRM1, ELOVL1, NXPH1, EMX1, LETM2, ARF5, KLHL20, SLC32A1, PCDH17, OLA1, OTOL1, KLC1, RPL13, TAOK2, PCDHA3, CISD2, GIGYF2, KCNG2, MARK3, SCN3B, CTNND1, IGSF9B, AP3D1, PUF60, PLEKHO1, CEBPZOS, LPCAT4, GPM6A, ELAC2, CXXC5, CKB, MMP16, NMUR2, ST3GAL3, ZDHHC5, POFUT3, PRR20A, MC1R, TBL1XR1, SELENOH, UFM1, CALN1, THAP3, ANKRD63, SETD6, HSPA9, PDIA3, DYNC1LI2, KIF21B, AS3MT, PCNX3, CSDE1, INPP4B, CNOT1, CHRNA2, EGR1, CHRNA3, PSD2, CLCN3, C16orf96, PCDHA4, XRCC3, ZNF536, HYI, CHMP1A, CRK, SNX19, CLU, C1orf216, KCNB1, FES, HARBI1, LRRC4, CYP7B1, TRNAU1AP, DGKZ, IRF3, DLX1, SPPL3, ATF7IP, NSD3, HSPE1, STON1, ARL17B, TSPAN2, ZFYVE21, ATP5MJ, SLC9B1, SLC45A1, BAG5, CACNA1I, CTNNA1, SIPA1, AP5B1, FANCA, NRGN, GATAD2A, MDK, BCL2L12, PPP1R21, ADGRB3, TSSK6, SERF2, NMB, ZNF664, VPS9D1, VPS45, LRRN3, FOXO3, PCDHA2, COA8, PCDHAC2, MED8, ACE, EIF5, ANKRD11, SNORC, CNNM2, MAN2A1, BABAM2
Column: sbae083_suppl_supplementary_tables.xlsx-S7-Unnamed_12

Genes (8): DGKZ, LARGE2, FREY1, ADIG, DLX1, SREBF2, METAP1D, RRAD
Column: sbae083_suppl_supplementary_tables.xlsx-S8-Unnamed_8

Paper: PMC11349020
